Paper: PMC9441549
Source: Rummagene, which extracts columns of genes from supplementary tables. Genes are given as human symbols even where the study used another organism, and not in the table's order.

Column: DataSheet1.docx-2-Gene_Symbol
Caption: Click here for additional data file
Genes (15): BCL2L1 FOS XDH TP53 MMP2 BCL2 ECE1 CASP3 MMP1 NOS2 NOS3 TIMP1 TOP2A TNF SOD1

Column: fphar-13-929302.nxml--Target_name
Caption: al., 2021. Docking parameters and the details of compounds and targets are presented in **Table 3**  Docking parameters and results of the active compounds and the corresponding apoptosis pathway-related targetsCASP3TNFTP53BCL2BCL2L1FOS
Genes (6): BCL2L1 BCL2 FOS TP53 CASP3 TNF
